Paper: PMC8321723
Source: Rummagene, which extracts columns of genes from supplementary tables. Genes are given as human symbols even where the study used another organism, and not in the table's order.

Column: BMRI2021-8507373.nxml--Gene
Caption: instrument (Roche 96 system, Germany). Primer sequences used for this study are listed in **Table 1**  Specific primer sequences for qRT-PCRSEMA4DMMP2MMP9BaxBcl-2P53CD44CD133BMI1β-CateninE-cadherinN-cadherinVimentinZEB1DCLK1GAPDH
Genes (11): TP53 PROM1 SEMA4D GAPDH BCL2 BMI1 DCLK1 MMP2 CD44 ZEB1 MMP9
